Paper: PMC12728484 (part 2 of 2)
Gene lists read by software from the paper's tables and supplementary files (Rummagene). Names were converted to human gene symbols, whatever the organism studied; row order is not kept.

Column: CAC2-45-1760-s002.xlsx-Supplementary_Table_S9-Supplementary_Table_S9_Top_100_differentially_expressed_genes_across_EpS_malignant_cells_subclusters_in_scRNA-Seq_integrated_dataset
Genes (97): ABLIM1 ACVRL1 ADGRG2 ADIRF ALDH1A1 AP1S2 AQP1 AVPI1 B3GNT7 BCAM BUB3 C1QL1 CCDC146 CDC42EP5 CLEC11A COBLL1 DHRS3 DKK2 DOCK5 DOK5 ECM1 EHF EMP2 GAB1 GIPC1 GJA1 GSTP1 HAPLN3 HOXC8 IFI6 IGFBP6 INHBA ISG15 ITGA3 JUND KLF5 LOXL4 LPGAT1 MAPRE3 MATN2 MEOX2 MFGE8 MGAT1 MMP28 MRAS MRPL12 MSRB2 MT-ATP6 NDUFA11 NME1 NNMT NOL3 NOTCH3 NR2F2 NUP93 PARVA PDE4D PDLIM1 PDZK1IP1 PHLDA3 PHLDB2 PON2 PPP1R12A PPP1R14A PSPN PTMS RAPGEF2 RBMX RELL1 RFLNA RNASET2 RPL15 RPL26 RPL29 RPS10 RSPO3 SKIL SLC20A2 SLC39A10 SMIM10 SORBS1 SPHK1 STING1 SULF1 SYNPO2 TCEA3 TCF4 THSD4 TLE5 TLN2 TNNC1 TOB1 UACA UBC UBE2M VIM WWP2

Column: CAC2-45-1760-s002.xlsx-Supplementary_Table_S9-Unnamed_3
Genes (97): ACTB ACTG1 ALDOA ARF5 ARLN ATP2B1 ATP5MG ATP6V0C BTBD9 CACNA2D1 CAP1 CAPG CARD16 CD44 CD70 CD9 CDK4 CLU COL12A1 COX7C DDIT4 EDIL3 EFEMP1 EGLN3 EIF3E EMC4 FAT1 FBXO2 FTH1 FTL GABARAP GATA3 GRINA H2AJ HEXB HGF HHIP HSP90B1 IFI27 IFITM1 IFT57 IMPDH2 ITM2B KRT19 KTN1 LAMP2 LGALS3BP LY6E MAL2 MDH1 MDK MEIS2 MEST MFF MIF MMP10 MRPL33 NPM1 NQO1 NR2F1 OCIAD2 OSTC PCBP1 PCBP2 PDIA6 PFN1 PGD PLP2 PPDPF PPIB PRDX1 PRDX2 PRDX3 PROCR RPL3 RPLP0 RPS8 S100A13 SCCPDH SCP2 SELENOM SLC16A1 SLC44A1 SQSTM1 SRSF9 TAGLN TALDO1 TMEM205 TMEM9 TNFRSF11B TNNT1 TOMM5 TPM1 TUSC3 UCHL1 UGP2 ZFP36L1

Column: CAC2-45-1760-s002.xlsx-Supplementary_Table_S9-Unnamed_6
Genes (98): A4GALT ACSL3 ADI1 ALCAM ANGPTL4 ANGPTL5 ANXA1 ANXA4 APP ARHGEF3 ARPC1B ATP1A1 BRI3 C11orf96 CALCOCO2 CAST CCDC88A CD59 CD81 CFLAR CLDN7 CLIC4 CLTB COL1A2 COL6A1 COL6A2 CPPED1 CRIM1 CRYAB CYB5A CYB5R3 DESI2 DNAJC1 DR1 DST DSTN ESYT2 FAM107A FAM180A FHL1 FKBP5 GADD45B GFPT2 GPX4 GSN HSPA1A ID1 ID3 IL1R1 ITGA10 ITGAV ITGB8 JAK1 JUNB KRT18 LRRC17 LYPD2 MEOX1 MFAP5 MICOS10 MT-ND2 MT-ND3 MT1E MT1M MT1X MT2A MUC3A MXRA8 NBL1 NOVA1 NPTX1 NR3C1 PALMD PDE4DIP PHACTR2 PKIG PMP22 PRSS23 PTGIS PYGB RAMP1 RILPL2 RRBP1 S100A3 SEMA3C SERPINE1 SIGIRR SLC39A14 SLC44A2 SPAG9 TIMP2 TMSB4X TNS3 TSC22D3 TXN TXNIP VAMP5 ZFP36L2

Column: CAC2-45-1760-s002.xlsx-Supplementary_Table_S9-Unnamed_9
Genes (95): ACOT7 ALDH7A1 ANXA3 ATCAY B4GALT4 C3 CALD1 CCL2 CD55 CD74 CDH3 CFB CLDN10 CREB3L1 DHCR7 DMKN DPYSL3 DRAM1 EEF1B2 EPHA4 FAM107B FGF9 FOS FSTL1 GATA3 GJB2 GPHA2 GPRC5A GRB7 HEG1 HLA-DPA1 HLA-DRA HLA-DRB1 HLA-DRB5 IFI27 IGFBP4 ISYNA1 KLF4 KRT15 KRT18 KRT8 KTN1 LMO4 LSAMP MARCKSL1 MET MME MT-ND4L NPY PCBP1 PDLIM5 PGF PLAAT4 PLEKHF1 PLOD2 PLSCR4 PROCR PRR15 RAET1G RALGPS2 RERG RPL18A RPL22L1 RPL3 RPL31 RPL37 RPLP0 RPS18 RPS25 RPS3 RPS3A RPS4Y1 S100A2 S100A7 SAT1 SERPING1 SGK1 SH3RF2 SLC20A1 SLIT3 SNCG SPARC SYNE2 TFRC TIMP1 TM7SF2 TNFSF10 TNS4 TRIM29 TSPAN1 TSPAN5 TSPAN8 UAP1 VCAN WNT2

Column: CAC2-45-1760-s002.xlsx-Supplementary_Table_S9-Unnamed_12
Genes (94): AKR1C3 ARF6 ARL4A BNIP3 BNIP3L BST2 CIRBP DKK2 DNAJA1 DOK5 EEF1A1 EIF1 EIF2S2 EIF4A2 ENO1 FOSB GAPDH GSTP1 H4C3 HLA-A HLA-B HLA-E HNRNPA1 IER2 IFI6 ISG15 JUND KLF2 KLF5 MEOX2 MFGE8 MZT2B NNMT NOL3 NOP53 NR2F2 NSA2 NUPR1 PDLIM1 PDLIM2 PDZK1IP1 PGK1 PHLDA3 PNRC1 PPP1R12A PPP1R15A PTMS RBMX RNASET2 RPL11 RPL12 RPL13 RPL15 RPL18 RPL22 RPL23 RPL26 RPL27A RPL29 RPL35 RPL36 RPL37 RPL37A RPL7A RPL8 RPS10 RPS11 RPS14 RPS15 RPS19 RPS20 RPS27 RPS28 RPS29 RPS5 RPS6 RPS9 RSPO3 SARS1 SERBP1 SERPINB6 SKIL SPHK1 SRRM2 SRSF3 STING1 TCEA3 TLE5 TOB1 TPI1 TPT1 UBA52 UBC VIM

Column: CAC2-45-1760-s002.xlsx-Supplementary_Table_S9-Unnamed_15
Genes (97): ACTN1 AEBP1 ALDOA ANXA1 ANXA5 AP3S1 APP AQP1 ARF1 ATP6V0C B2M BGN C19orf33 CALCRL CAP1 CAPN2 CCT6A CD9 CD99 CLPTM1L CLU COL14A1 COL4A1 COL6A3 COX6A1 CRABP2 CSTB CTSB CYCS DESI2 DSG2 ECE1 EZR FKBP1A FXYD5 GLG1 GNG5 GNPTG GSN H2AZ2 HSPA5 IFI27 IGFBP5 IL32 ITGAV KDELR2 KRTCAP2 LAMC1 LAMP1 LGALS3BP LIMS1 LRRFIP1 LTAP1 LTBP4 MMP14 MRPL13 MTMR11 MYCT1 MYDGF MYL12B NME2 NRP2 NT5E OCIAD2 PDIA6 PFDN2 PLD3 PLEC PLOD1 PMEPA1 PODXL PRSS23 PYGL RAB32 RBP1 RPS3A RTN4 SDCBP SEC61G SEPTIN7 SERPINE1 SFN SLC3A2 SORBS2 SPARC SPTBN2 STK17A STOM SVIL SYNE1 SYNGR2 TAGLN2 TCEA1 TECR TM4SF1 TNFRSF12A TUBA1B

Column: CAC2-45-1760-s002.xlsx-Supplementary_Table_S9-Unnamed_18
Genes (98): ACTB ACTN4 ALDOA ANLN ANP32B ANP32E ARF5 ARL6IP1 ASPM BIRC5 CALM2 CAP1 CAPG CARHSP1 CCNB1 CCNB2 CCT5 CD70 CDC20 CDKN3 CENPF CKAP2 CKAP5 CKS1B CKS2 CNIH4 COTL1 COX8A DDX39A DEK DRAP1 DTYMK DUT ERH H2AX H2AZ1 H2AZ2 H4C3 HMGB1 HMGB2 HMGN2 HNRNPA2B1 HP1BP3 HSP90B1 ILF2 JPT1 KIF20B KPNA2 LGALS1 LSM5 MAD2L1 MDH1 MDK MKI67 MT1E MT2A MYH9 NUCB2 NUCKS1 OCIAD2 PFN1 PLP2 PPP1CA PRDX3 PRKDC PTTG1 RAD21 RAN RANBP1 RHEB RPA3 RPL39L RUVBL2 SFN SLC25A5 SMC1A SMC2 SMC4 SNRPD1 SNRPG STMN1 TAGLN2 TMEM106C TMPO TNFRSF12A TOMM5 TOP2A TPX2 TUBA1B TUBA1C TUBB TUBB4B TUBB6 TYMS UBB UBE2C UBE2S UBE2T

Column: CAC2-45-1760-s002.xlsx-Supplementary_Table_S9-Unnamed_21
Genes (30): AOPEP ARGLU1 ATP5F1A BTBD9 CD74 CFLAR COL1A2 DDX17 DYNC1H1 FGF23 FUS HNRNPA2B1 HP1BP3 KAT7 LRRFIP1 MACF1 MDM2 N4BP2L2 PNISR RBM25 RBM39 RNF213 SF1 SLC38A2 SMG1 SON STAT3 TAF1D VMP1 WSB1

Column: CAC2-45-1760-s002.xlsx-Supplementary_Table_S9-Unnamed_24
Genes (92): ABI3BP ADGRG2 AIF1L AP1S2 AQP1 ARPC4 ATP1B3 B3GNT7 BCAM BUB3 C1QL1 C1QTNF3 CCDC146 CCN2 CD55 CKB CLEC11A COBLL1 COX7A1 CTSD DHRS3 DKK2 DKK3 DOCK5 DOK5 EDNRA ETFB FAM167B FAM89B GAB1 GIPC1 GJA1 HAPLN3 HIGD1A HOXC8 IFI6 ITPR2 KLF5 LTBP4 MAPRE3 MARVELD1 MEF2C MEOX2 MFGE8 MGAT1 MGLL MMP28 MRAS MT-ATP6 MT-ATP8 MXD4 NBL1 NDUFA11 NDUFB8 NEFL NR2F2 NUP93 PDLIM1 PHACTR2 PHLDA3 PHLDB2 PODNL1 PPFIBP1 PPP2R2A PRNP PSPN PTH2 RABAC1 RAPGEF2 RFLNA RHOC RNASET2 RPL15 RPL29 RSPO3 SLC12A2 SLC39A10 SMIM10 SORBS1 SPHK1 SPRY1 STING1 SULF1 SYNPO2 TCF4 THSD4 TNNC1 TOB1 TUBA1A UACA UBE2M VIM

Column: CAC2-45-1760-s002.xlsx-Supplementary_Table_S9-Unnamed_27
Genes (90): ABI3BP ACSL3 AHNAK ALDOA ANGPTL4 ANGPTL5 ANKRD28 BIRC2 BIRC3 BNIP3 C12orf75 CAVIN2 CCBE1 CCDC88A CCND1 CD59 CD70 CENPX CEP126 CES2 CFH CIAO2B CLDN7 CNKSR3 COMMD6 COTL1 COX8A CRIM1 CSTB DRAP1 DSEL ENO1 EPB41L1 ETS1 FKBP5 FLNB FTH1 GLTP GMDS GPR143 GPX4 HMGA1 HSPB6 ID1 IFITM1 KCNK1 KRT10 KRT18 KRT8 LMTK3 LOX LYNX1-SLURP2 LYPD2 MAP4K4 METRN MT1E MT1M MT1X MT2A MYEOV MYOF NAP1L1 NME2 NPTX1 PABPC1 PAK2 PALM2AKAP2 PDZK1IP1 PLEC PRSS23 PYGB ROMO1 RPL30 RPS21 RPS25 RRAD SELENOH SLCO4A1 SMAGP SMIM14 SSR3 STOM TFPI TMA7 TMSB10 TRIO UAP1 UGDH VAMP5 WNT5B

Column: CAC2-45-1760-s002.xlsx-Supplementary_Table_S10-Supplementary_Table_S10_Immunohistochemistry_staining_antibodies_and_conditions
Genes (6): CD163 CD8A CR2 DSG2 FCER2 SMARCB1
